Paper: PMC5831574
Gene lists read by software from the paper's tables and supplementary files (Rummagene). Names were converted to human gene symbols, whatever the organism studied; row order is not kept.

Column: 12967_2018_Article_1418.nxml--RBP_name
Caption: EPB41L4A-AS2 have not been investigated in HNSCC. Our preliminary study indicated that EPB41L4A-AS2 inhibited TGFBR1/SMAD2/SMAD**3**  A part of analysis result of RBPsSFRS7A2BP1sap-49PABPC1RBMY1A1EIF4BFUSPum2SFRS9ACO1MBNL1KHSRPYBX1Vts1YTHDC1RBMXSFRS13ARBM4SFRS1ELAVL1KHDRBS3
Genes (18): ACO1, EIF4B, ELAVL1, FUS, KHDRBS3, KHSRP, MBNL1, PABPC1, RBFOX1, RBM4, RBMX, RBMY1A1, SRSF1, SRSF10, SRSF7, SRSF9, YBX1, YTHDC1
